Gene lists read by software from the paper's tables and supplementary files (Rummagene). Names were converted to human gene symbols, whatever the organism studied; row order is not kept.

Genes (11): ACTB ACTG1 APOE AZGP1 CFB ERVMER34-1 ITIH4 MRS2 SERPINA1 SLC25A6 THRB
Column: 1756-8722-6-52-S2.xlsx-Table_2A-Unnamed_2
Caption: A mean of 361 ± **2**  Additional file 2: Table S1Differentially expressed proteins in BM plasma derived from non-leukemic , LR- and HR- ALL patients. Table S2A: Differentially expressed proteins in PB plasma derived from non leukemic and ALL patients (common between LR- and HR). Table S2B: Differentially expressed proteins in PB plasma derived from HR-ALL and LR-ALL patients. Table S3: Differentially expressed proteins in BM and PB cell lysates derived from ALL patients. Table S4: Differentially expressed pre-fractionated proteins in BM and PB plasma derived from ALL patients  Click here for file

Paper: PMC3717072
